Paper: PMC11836015
Gene lists read by software from the paper's tables and supplementary files (Rummagene). Names were converted to human gene symbols, whatever the organism studied; row order is not kept.

Column: DataSheet2.pdf-2-Antibodies
Genes (14): TREX1, HMOX1, TRIM21, CHAC1, TRIM22, GPX4, STAT1, PML, SLC7A11, PARP9, GAPDH, MT-CO2, ACTB, STAT3

Column: DataSheet2.pdf-3-Unnamed_0
Genes (24): PML, RICTOR, PARP14, TRIM21, FABP4, MAPKAP1, STING1, IDO1, CHMP5, IL6, NT5DC2, PARP15, GCH1, ACO1, CA9, SOCS1, LGMN, SLC25A28, PARP9, PARP10, PARP12, ATF3, TRIM26, DPP4
